Paper: PMC5785726
Source: Rummagene, which extracts columns of genes from supplementary tables. Genes are given as human symbols even where the study used another organism, and not in the table's order.

Column: fphar-08-00997.nxml--Targets
Caption: CFTR biogenesis and function in CF using systemic proteomic approaches are listed in Table **1**  Putative CFTR-interacting targets for restoring CFTR biogenesis and function in CF identified through proteomic approachesAha1PABPC1PTBP1YBX1TRIM21PDIA4SURF4PTPLAD1LGALS3BPBAG3KRT18Psme2Cops5RACK1CalumeninGRP94 (HSP90B1)HSP84 (HSP90AB1)GRP78 (HSPA5)GRP58 (PDIA4)STAT1FGFR1COPB1OR2AG1USP19NYD-SP27 (PLCZ1)HDAC7
Genes (17): BAG3, COPB1, FGFR1, HACD3, HDAC7, KRT18, LGALS3BP, OR2AG1, PABPC1, PDIA4, PTBP1, RACK1, STAT1, SURF4, TRIM21, USP19, YBX1
